Paper: PMC11988392
Gene lists read by software from the paper's tables and supplementary files (Rummagene). Names were converted to human gene symbols, whatever the organism studied; row order is not kept.

Column: ijms-26-03009.nxml-Table_3-Gene_Name
Genes (7): A2M CAVIN1 CDKN1C EPAS1 HK3 PPM1F RXRA
